Paper: PMC9550767
Source: Rummagene, which extracts columns of genes from supplementary tables. Genes are given as human symbols even where the study used another organism, and not in the table's order.

Column: 41467_2022_33535_MOESM3_ESM.xlsx-This_study_vs_Wesell_et_al-Unnamed_4
Caption: Isolation of Proteins on Nascent DNA (iPOND)24 experiments were carried out in the Nbs**1**  Supplementary Data 1
Genes (458): AAMP AASDHPPT ABHD14B ACAT2 ACP1 ACSS2 AHCY AIP AK1 AKR1A1 AKR1B1 ALKBH2 ANAPC7 ANP32B ANXA1 APTX AQR ARID3B ARIH2 ASF1B ATM ATP6V1C1 ATR ATRIP ATXN10 BBX BOLA2 BPTF BRAT1 BRD3 BUB3 BUD31 C5orf24 C9orf78 CACYBP CAND1 CASP2 CBX1 CBX2 CBX3 CBX5 CCAR1 CCNA2 CDC5L CDC7 CDK1 CDK11B CDK2 CDK5 CDK6 CDK7 CDK9 CGGBP1 CHAMP1 CHD1 CHD1L CHD4 CHEK2 CIAPIN1 CKB CLIC1 CLIC4 CMPK1 COASY COPE COPS2 COPS4 COPS5 COPS6 CSE1L CTBP1 CTNNBL1 CUL1 CUL2 CUL4A CUL5 CUX1 CWC22 CWF19L1 DCAF1 DCLRE1A DCUN1D5 DDB1 DDHD1 DDX23 DDX41 DDX46 DFFA DHX15 DHX38 DHX40 DMAP1 DNAAF5 DNAJA1 DNAJA2 DNAJB1 DNAJB6 DNAJC8 DNAJC9 DRAP1 DTL DTYMK DUS1L DUS3L DUSP23 DUT ECT2 EEFSEC EIF4A3 EIF4H EIF5A ELAC2 EP400 ERCC1 ERCC2 ERCC3 ERCC6 ESCO2 EXOSC2 EXOSC4 EXOSC9 EYA3 EYA4 FAM50A FANCA FANCG FBXO22 FIGNL1 FLYWCH2 FOXP1 GALK1 GBE1 GCFC2 GINS1 GINS2 GINS3 GINS4 GLO1 GLRX3 GMPS GPATCH11 GPKOW GPS1 GRHPR GSTP1 GTF2B GTF2E2 GTF2F1 GTF2F2 GTF3C1 GTF3C2 GTF3C3 GTF3C4 GTF3C5 HAT1 HCFC1 HDAC1 HDAC2 HDGFL2 HEATR3 HELLS HIC2 HIRA HIRIP3 HLTF HMBOX1 HMCES HMG20B HNRNPD HSP90AA1 HSP90AB1 HSPA4 HSPA4L HSPA8 HTATSF1 IDI1 IK ILKAP INTS10 INTS12 INTS13 INTS3 INTS4 INTS7 INTS9 IRF2BP1 IRF2BP2 IWS1 JADE3 KAT2A KCTD15 KDM1A KIF2A KIF4A KIN KLF16 LARP7 LDB1 LGALS1 LIN54 LRR1 LRRC41 LUC7L2 MAP2K3 MASTL MAT2A MAT2B MAU2 MAZ MBD3 MCM8 MCM9 MDN1 MED1 MED15 MED20 MED23 MED24 METTL3 MGA MMS22L MOB1B MORC2 MSL2 MTAP MTBP MTREX MUTYH NAMPT NASP NCAPD3 NCAPG2 NCOR2 NELFA NELFCD NFATC2IP NFIC NME2 NOSIP NPLOC4 NQO1 NR2C2 NR2F1 NR2F2 NSL1 NSMCE2 NSMCE3 NSMCE4A NUDT5 NXN ONECUT3 ORC2 ORC3 ORC4 ORC5 ORC6 OTUB1 PAF1 PAPOLA PAPSS1 PAPSS2 PARP1 PARP2 PAXBP1 PCBP1 PCNP PDE12 PDS5A PFN1 PGK1 PGP PHC2 PHF8 PIAS2 PIAS3 PIN1 PLAA PMM2 POGZ POLB POLE2 POLR3B PPA1 PPID PPIH PPIL2 PPIL4 PPM1G PPME1 PPP1R10 PPP1R8 PPP4R3B PRCC PRKDC PRMT1 PRPF4 PRPF6 PSMA5 PSMC3 PSMC3IP PSMC4 PSME3 PSME3IP1 PSMG1 PTGES3 PUS7 QRICH1 RAD21 RAD9A RB1 RBBP7 RBBP8 RBM12 RBM17 RBM22 RBM27 RBM4 RECQL RECQL5 RFWD3 RNASEH2A RNASEH2C RNF2 RNF20 RNGTT RNH1 RNPEP RPA3 RPP30 RPRD1A RPS6KA1 RPUSD2 RREB1 RTF2 RTRAF RUVBL2 S100A11 SAE1 SAMHD1 SATB1 SBDS SCAF8 SCML2 SDE2 SEPHS1 SET SF3A1 SF3B2 SIMC1 SIN3A SIX2 SIX4 SKP1 SLC4A1AP SLF1 SLFN5 SLX4 SMARCA1 SMARCAL1 SMC1A SMC1B SMC2 SMC3 SMC4 SMC6 SMTN SMU1 SNAPC4 SNRNP200 SPDL1 SPRTN SRBD1 SRM SRP14 SRRT SSB STAT1 SUMO2 SUPT5H SUPT6H SYMPK TALDO1 TBCB TBL1XR1 TBP TCEA1 TCEANC2 TDP1 TFAP4 TFIP11 THOC6 THUMPD1 TKT TLE3 TLK1 TLK2 TOP2B TOP3A TOPBP1 TRAIP TRIM24 TRIM28 TRMT1 TRMT6 TSEN34 TTLL12 TWNK TXN TXNDC17 U2SURP UBA1 UBE2I UBE2M UBE2T UBE2V1 UBN2 UBR5 UGDH UNG USP11 USP24 USP34 USP37 USP39 USP48 USP5 VBP1 VCP WAPL WDR4 WDR82 XPOT XRCC3 YY1 ZBTB39 ZC3H11A ZC3H4 ZFC3H1 ZKSCAN8 ZNF148 ZNF189 ZNF207 ZNF24 ZNF280B ZNF3 ZNF35 ZNF362 ZNF384 ZNF451 ZNF518B ZNF629 ZNF644 ZNF689 ZNF721 ZNF768 ZNF770 ZRANB2 ZRANB3

Column: 41467_2022_33535_MOESM3_ESM.xlsx-Dungrawala_et_al_vs_Wesell-Data_associated_with_the_Venn_diagram_in_Figure_S2B
Caption: Isolation of Proteins on Nascent DNA (iPOND)24 experiments were carried out in the Nbs**1**  Supplementary Data 1
Genes (172): AKR1A1 ALKBH2 APEX2 APTX ARID3B ASF1B ATAD5 ATR BAZ1B BLM BRD2 BRD3 BRD4 C5orf24 CASP2 CBX2 CDC45 CDYL CGGBP1 CHAF1A CHAF1B CHD1L CHTF18 CIAPIN1 CLSPN DCLRE1A DNAJB6 DNMT1 DSCC1 DTL EHMT1 EHMT2 ERCC1 ERCC4 ERCC6 ESCO2 EXO1 EYA4 FANCD2 FANCI FEN1 FOXK1 FOXK2 FOXP1 GCFC2 GINS1 GINS3 GINS4 GTF2I HIRA HIRIP3 HMCES HSPA4L KIFC1 LIG1 LIG3 LIN54 LRRC41 MCM10 MCM2 MCM3 MCM4 MCM5 MCM6 MCM7 MCM8 MCM9 MCMBP MMS22L MRE11 MSH2 MSH3 MSH6 NACC2 NBN NELFCD NOSIP NSMCE2 NSMCE3 NSMCE4A PARG PCLAF PCNA PIAS1 PIAS3 PNKP POLA1 POLA2 POLB POLD1 POLD2 POLD3 POLE POLE2 PRIM1 PRIM2 PUS1 RAD18 RAD50 RAD9A RBBP4 RBBP8 RECQL5 RFC1 RFC2 RFC3 RFC4 RFC5 RNASEH2A RNASEH2B RNASEH2C RPA1 RPA2 RREB1 RTF2 SDE2 SEPHS1 SIMC1 SIX2 SIX4 SLF1 SLF2 SLX4 SMARCA1 SMARCA5 SMARCAD1 SMARCAL1 SMC5 SMC6 SPRTN SRBD1 SSRP1 SUPT16H TDP1 TFAP4 TIMELESS TLK1 TLK2 TONSL TOP2A TOP3A TOPBP1 TRIM24 TRIM33 TSEN34 TWNK TXNDC17 UBN2 UGDH UNG USP1 USP34 USP37 USP7 WDHD1 WDR48 WIZ XRCC1 XRCC3 YY1 ZKSCAN8 ZNF24 ZNF280B ZNF3 ZNF35 ZNF362 ZNF384 ZNF518B ZNF629 ZNF644 ZNF770 ZRANB3

Column: 41467_2022_33535_MOESM3_ESM.xlsx-Dungrawala_et_al_vs_Wesell-Unnamed_3
Caption: Isolation of Proteins on Nascent DNA (iPOND)24 experiments were carried out in the Nbs**1**  Supplementary Data 1
Genes (45): AP3S1 ARHGDIA ARID3A CASP14 CBX4 CENPI CIT CTSD ELL GTSE1 HSPB1 INTS14 KBTBD6 KDM4B METTL1 PHAX POLR1A POLR1F RAD54L2 RBPJ REPIN1 SERPINB3 SKP2 SRP68 TCEAL4 THOC1 TIPIN TLE4 TOX4 UAP1 USP22 YY2 ZC3H14 ZC3HAV1L ZEB2 ZHX2 ZIC5 ZMYND8 ZNF121 ZNF316 ZNF32 ZNF687 ZNF7 ZNF79 ZSCAN29

Column: 41467_2022_33535_MOESM3_ESM.xlsx-Dungrawala_et_al_vs_Wesell-Unnamed_6
Caption: Isolation of Proteins on Nascent DNA (iPOND)24 experiments were carried out in the Nbs**1**  Supplementary Data 1
Genes (273): AAMP ABCD2 ACAA1 ACSS2 AHCY AIP ANLN ANXA1 AQR ARIH2 ATM ATRIP ATXN10 BBX BOLA2 BPTF BRAT1 BRIP1 BTAF1 BUB3 BUD31 C6orf58 CAND1 CBX1 CBX3 CBX5 CCAR1 CCN6 CCNA2 CDC5L CDC7 CDC73 CDK1 CDK2 CDK5 CDK6 CDK7 CDK9 CFDP1 CHD1 CHD4 CHD8 CHEK2 CLIC1 CLIC4 CMTR1 COASY COPE COPS4 COPS5 COPS6 CSE1L CSN2 CTBP1 CTBP2 CTR9 CUL1 CUL2 CUL3 CUL4A CUL4B CUL5 CUX1 CWC22 CWF19L1 DCAF1 DCUN1D5 DDB1 DDHD1 DDX23 DDX41 DDX42 DDX46 DFFA DHX15 DHX16 DHX38 DHX40 DIS3 DMAP1 DUS1L DUS3L DUT ECT2 EEFSEC EP400 ERCC2 ERCC3 EYA3 FANCA FANCG FBXO22 FKBP5 GALK1 GLRX3 GPKOW GRHPR GSTP1 GTF2B HAT1 HCFC1 HDAC1 HDAC2 HELLS HIC2 HLTF HNRNPD IDI1 ILKAP INTS10 INTS12 INTS7 INTS9 ITGAM IWS1 JADE3 KAT2A KDM1A KDM3B KIF2A KIF4A KIN KLF16 LARP7 LDB1 MASTL MAT2B MAU2 MAZ MBD3 MDN1 MED1 MED15 MED20 MED23 MED24 MLH1 MOB1B MORC2 MORC3 MSL2 MTA1 MTA2 MTAP MTBP MUTYH NACC1 NAMPT NASP NCOR2 NELFA NFIC NME2 NPLOC4 NQO1 NR2C2 NSL1 NUDT5 NXN ORC2 ORC3 ORC4 ORC5 ORC6 OTUB1 PAF1 PARP1 PARP12 PARP2 PCBP1 PCNP PDE12 PDS5A PGK1 PGP PHC2 PHF14 PHF8 PIAS2 PIAS4 PIN1 PML PMM2 PMS1 POGZ POLR3B PPID PPIH PPIL2 PPIL4 PPM1G PPME1 PRCC PRKDC PRMT1 PSMC3IP PSME3 PSMG1 PUS7 RAD21 RB1 RBBP7 RBM12 RBM17 RBM22 RBM27 RBM4 RFWD3 RNF20 RNF40 RPP30 RSF1 RTF1 SAE1 SART3 SATB1 SBDS SBNO1 SCAF8 SCML2 SET SF3A1 SF3B2 SIN3A SKP1 SLFN5 SMC1A SMC1B SMC2 SMC3 SMC4 SMTN SMU1 SRP14 SRRT STAT1 SUMO2 SUPT5H SUPT6H SYMPK TBCB TBP TCEA1 TCF20 THOC2 THOC6 TKT TLE3 TOP2B TP53 TRAIP TRIM28 TRMT1 TRRAP TXNL1 U2SURP UBA1 UBE2I UBE2M UBE2T UBQLN2 UBR5 UHRF1 VBP1 WAPL WDR4 WDR70 WDR82 XPO5 XPOT XRCC5 XRCC6 ZC3H4
